Paper: PMC7251883
Gene lists read by software from the paper's tables and supplementary files (Rummagene). Names were converted to human gene symbols, whatever the organism studied; row order is not kept.

Column: 13023_2020_Article_1379.nxml--Gene_symbol
Caption: a series of steps catalysed by five enzymes. Guanosine triphosphate cyclohydrolase I (GTPCH, EC 3.5.4.**1**)  Nomenclature of BH4 disordersGCH1PTSSPRQDPRPCBD1
Genes (5): PTS, QDPR, GCH1, PCBD1, SPR
